Paper: PMC11738800
Gene lists read by software from the paper's tables and supplementary files (Rummagene). Names were converted to human gene symbols, whatever the organism studied; row order is not kept.

Column: mmc1.docx-0-Antibody
Genes (8): TSG101 CD63 GAPDH SQSTM1 NCAM1 MAP1LC3B HSPA1A CTSB
